Paper: PMC5664093
Source: Rummagene, which extracts columns of genes from supplementary tables. Genes are given as human symbols even where the study used another organism, and not in the table's order.

Column: genes-08-00243-s001.xlsx-S3-Unnamed_1
Caption: Click here for additional data file
Genes (49): ABHD14A, ARF3, ATP6V0A2, CACNB4, CBX3, CCL5, CCT8, CHM, CREB5, CRHBP, CYP4F2, DDX5, FAM3C, FHIT, HRK, KCNN4, KLF10, MMP14, MMP17, MYOD1, NEFH, NHLH1, PCDHGA12, PCDHGC3, PCDHGC4, PCDHGC5, PFDN1, PHF3, PLD1, PRDM2, PTPN21, PTPN4, PTTG1, RAD54L, REN, RPL10A, SIRPB1, SPTBN4, SRRM2, STARD7, STAT4, STYXL1, TMC6, TRADD, TRMT112, XCL2, ZNF174, ZNF443, ZNF652

Column: genes-08-00243-s001.xlsx-S4-Table_S4
Caption: Click here for additional data file
Genes (42): ABHD14A, ARF3, CACNB4, CBX3, CCL5, CCT8, CHM, CREB5, CRHBP, DDX5, FAM3C, FHIT, KCNN4, KLF10, MMP14, MMP17, MYOD1, NEFH, NHLH1, PCDHGA12, PCDHGC3, PCDHGC4, PCDHGC5, PFDN1, PHF3, PLD1, PRDM2, PTPN21, PTTG1, RAD54L, REN, RPL10A, SPTBN4, SRRM2, STARD7, STAT4, STYXL1, TMC6, TRADD, XCL2, ZNF443, ZNF652
